Gene lists read by software from the paper's tables and supplementary files (Rummagene). Names were converted to human gene symbols, whatever the organism studied; row order is not kept.

Genes (139): ACP2, ADAM9, ADGRL2, ALCAM, ANO6, ANTXR2, APMAP, ASPH, ATP1B3, ATP6V0A2, ATRN, AXL, BCAM, BPNT2, BSG, CACNA2D1, CD276, CD44, CD47, CD59, CD63, CDH6, CEMIP2, CLMP, CLPTM1, CLPTM1L, CPD, CTSC, DSG2, ECE1, EDIL3, EGFR, EMB, EPHA2, F3, FAM174A, FAM234A, FAT1, FN1, FSTL1, GALNT5, GBA1, GLB1, GLG1, GLMP, GNS, GOLIM4, GOLM1, GRN, HEG1, HEXB, HM13, HSP90B1, HYOU1, IGF2R, IKBIP, IL6ST, ITGA1, ITGA2, ITGA3, ITGA5, ITGA6, ITGAV, ITGB1, ITGB5, JAG1, LAMC1, LAMP1, LAMP2, LDLR, LGMN, LIPA, LNPEP, LRP1, LRP10, M6PR, MAN2A1, MET, MFGE8, MGAT5B, MICA, MICB, MRC2, NCSTN, NEGR1, NOTCH2, NPC1, NPTN, NRP1, NT5E, OSMR, P3H1, P4HA1, PIEZO1, PIGN, PIGT, PLAUR, PLBD2, PLD3, PLTP, PLXNA1, PLXNB2, POGLUT1, PPT1, PRNP, PSAP, PTK7, PTPRF, PTPRG, PTTG1IP, PVR, QSOX1, QSOX2, ROR1, SCAP, SCARB2, SLC1A5, SLC39A14, SLC3A2, SLC44A2, SLC7A1, SLIT2, SORCS2, SORT1, ST3GAL1, TENM3, TFRC, THBS1, TMED10, TMED7, TMED9, TMEM106B, TMTC3, TNC, TNFRSF21, TPBG, TSPAN3, TTYH3, TXNDC15
Column: 13058_2022_1513_MOESM1_ESM.xlsx-list-Symbol; 13058_2022_1513_MOESM4_ESM.xlsx-工作表1-Gene_Name
Caption: proteomic analyses to measure the differences in the core-fucosylated proteins between parental and FUT8-KO MDA-MB-23**1**  Additional file 1: Table S1. Core fucosylated FUT8 target proteins identified by comparative quantitative glycoproteomics

Paper: PMC8932202
